Paper: PMC6529540
Source: Rummagene, which extracts columns of genes from supplementary tables. Genes are given as human symbols even where the study used another organism, and not in the table's order.

Column: 41467_2019_10101_MOESM5_ESM.csv--Unnamed_0; 41467_2019_10101_MOESM5_ESM.csv--ENSEMBL
Caption: (as determined by cell-type deconvolution; q < 0.05, robust linear regression model; Supplementary Data **3**)  Supplementary Data 3
Genes (1018): RECQL4 KCNJ4 GOLT1B DAGLA SLC36A4 ADCY9 SERTM1 GET1 ATP2B2 AIG1 GAL3ST3 EIF1AX RAB27B TM9SF3 CD164 STMN1 ADAMTS2 KIAA1143 TRIQK ZNF529 CYP2J2 ZNF441 VWA5B2 RSL24D1 MAST1 VMA21 SLC26A6 LIN7C C6orf120 FBXO10 CAPN15 FBXO30 RAB26 SLC30A9 ACTR10 DNAJC6 VAV3 IQSEC1 ITGAV FASTK SERINC1 ZMYND8 TMEM167A TOP3B CPT1C MAPKBP1 UBA3 TAF9B ASB8 TOMM20 SELENOF UBE2A AGFG1 DYNLT3 SPIRE2 OSBP SPTBN4 ADGRL1 FSD1 ZDHHC17 CNNM1 MTCH2 CD47 FSD1L CLIP4 RAB2A SLC35D1 MLLT1 GABRA2 PPP1R12C OGFRL1 CPSF1 ZBED8L TSPAN3 ZNG1E SACK1D MRPL50 ZBTB16 NDFIP2 ESRRA ECHDC1 HPRT1 RAB3B PAFAH1B1 NKAIN2 ZNF572 CASKIN1 DYNC2LI1 FHOD3 MYEF2 MAMDC4 SLC38A10 PON2 CIT TMEM268 RABL6 CAPZA1 PTPRU MXD4 DAPK3 JDP2 MEAF6 RRP12 AMN1 ARMC9 TMEM128 SLC29A2 RPTOR OTUD3 TMX3 PCCB MAD2L1 ARC ZMYND12 GFPT1 CARD9 TSNARE1 SYT9 ALDH1A1 ZNF449 CDC42SE2 ATAD1 FGF7 SRI WDR26 RIOX2 IQSEC3 TMEM117 PGAP1 FBXL6 DLAT TANC2 PPP6R2 HIRA SYT3 TRPC1 DVL1 DNM3 PKD1 TMEM192 DCUN1D4 KCNT1 CELSR3 SYT2 B4GALNT4 HSPA13 ACTR3 ZNF254 ENOPH1 U2AF2 KIAA0319 DNAJC10 RRM2B TRIM23 TMEM127 ZBED1 ST3GAL2 ARL6IP1 GATD1 DNAJC19 TSLIG2 PLXNA4 SHROOM2 CMTM3 ZYX ORC6 ZNF223 PLEC CDC42 WDR36 PURG LYRM7 RAB6A SMIM15 RABGAP1L EIF2S1 TBCD MAPK8 CRACDL FURIN ACSF3 TIA1 GSE1 MCF2L SPECC1L ATP6AP2 SCRG1 GLUD1 CANX C5orf34 PIP5K1C ZNF142 SAR1B CCDC88C WDR17 RBFOX3 PLCG1 ABCE1 PTPRZ1 ASAH1 PPP1R16B TMEM14B KIF5A MTPN LRRC56 WASL TTPA CIC ULK3 FMR1 ABCA7 EIF3M PA2G4 AMPD2 RFK CLEC16A RAB18 CTSO CACTIN PKIA DISP3 CUL4B ALDH7A1 ACD SLCO4A1 INTS1 SMIM14 MICAL3 WSCD2 MTERF1 SNRPD1 ANKRD11 PSG4 PRTFDC1 PPARD RGS6 GSTA4 GCA CDC27 SMPD4 NDFIP1 COL27A1 MTMR7 SBK1 CELSR2 CROCC GRIN1 ZNF316 GABRG1 POLR1F CABIN1 MED14 P2RY12 CDC50A ATG4B LUZP1 MTF2 WDFY1 MAP4K2 PLAA ING5 E2F4 SPCS3 TATDN2 GGH FAM78A ANK1 RNF146 STX7 SPAG5 SCN1B TCEAL7 NPHP4 RAB40C ZNF219 FBXO31 ANKS1A PSIP1 ADCY1 BTF3L4 MIB2 SNRPF TOP2B EMC7 ABCC1 MRPL42 RRN3 PITHD1 INTS11 TSN AASS ZNF506 LAMTOR3 STK36 FAM204A HCN2 FKTN TRMT10C SPCS2 KIFC3 CHMP2B CRB1 FAM50A PSMC6 HSD11B2 ANKRD33B RBM38 IFT25 TRERF1 SYT4 UBE2N RPRD1A ATP2C1 ACAP2 RPUSD1 FRY ADARB1 ZSWIM8 ARHGAP45 AK3 REEP2 PWP1 ANP32E SCD5 EPN3 ARHGEF10L RNF166 ZC2HC1A KBTBD6 FRS2 ARMC8 CCDC154 PJA2 CNTNAP1 TFCP2 DTX3 STK11 CDC25B CISD1 DPY19L4 SEH1L MPRIP TMA16 ZNF775 RAB12 STK40 ZNF358 DPP9 PRKAA2 TPD52 GPM6A SCOC ZNF626 NDUFA5 LYPLAL1 DCTN4 SLC25A40 NHSL3 SUMO2 NLN GIGYF1 C5orf22 ETFRF1 MBLAC2 TDP1 DENND4B ABRAXAS2 GHITM CRHR2 TCOF1 HSBP1 PLPP7 FMNL1 RUFY3 PPP1R2 ARHGAP9 RAB11A ALDH6A1 SF3B6 CEL DBNDD1 NUBPL MBOAT2 TMEM9B FBXO2 NRCAM KIFC2 KAT7 PRKN QRICH2 ALDH5A1 SALL2 ANAPC13 RABL3 TMEM248 RIMOC1 EDNRB HDAC9 CEP250 DR1 SPEG SNX33 TRAPPC6B IKBKB CDK11A PPP3CB CXXC1 DCUN1D1 RASGRP2 ECSIT TSNAXIP1 NHLRC3 POU6F1 RAB11FIP3 AGFG2 RTEL1 ERH WDR48 CACNA2D1 ARPP19 UBE2D1 SCAMP1 CYRIA TMEM68 PEX5 ACTN1 GALC PPM1L MGAT4C EIF4E NCOR2 TSNAX UNC5A PACS2 SMTN IER3IP1 SRCAP IQCE SELENOT CACNA1C TCEAL8 PGRMC1 BTBD2 SRRM3 KLHL29 GFOD2 CXADR USP14 C2orf69 CARMIL3 MLLT11 CCDC127 RNPEPL1 DCAF16 APH1B ANKRD46 IMPACT LSM5 CNBP FSIP2 DHX34 FBXO41 FBXW5 PDE1A PANK3 NUCKS1 PLEKHG5 TMEM250 PIK3R2 MAGT1 CCDC78 REPIN1 MATK PIK3R1 ZRANB3 WDR97 C3orf38 FIZ1 AK7 TMEM41B SCRN3 SPHK2 NEURL1 AP3S1 GNG7 FAM8A1 ELMOD2 CIZ1 PGRMC2 FLCN UBE2V2 NKIRAS1 INTS2 NPIPA1 PLEKHM1 SOHLH1 PPT1 MTX3 EID1 BAIAP2 UBE2K OCIAD1 LEPROT TMEM120B CEP20 TXLNA G3BP2 TM2D1 PJVK RBBP4 ZBTB7A NPIPB4 JUND KIAA0825 PRRT3 RTN4RL1 SGK3 TM2D3 OLFM3 MARCHF6 VAMP4 LNPK DUSP8 VPS9D1 HSPB2 NUDT21 NCK2 FARSB SIRT3 ELOVL5 TTC9B RTN1 SRSF12 LRP3 ULK1 SPECC1 RUBCN ARHGAP27 ZFYVE28 ZNF385A KLHL9 HSDL2 MCCC2 GFOD1 SNX21 OTUD6B SNRPE GGA2 PPCS TTC39A LGALSL IGF1R EMC2 PGM2L1 CIBAR1 MRPS18C IRAK1 MAN1C1 PPP2CA KCNS1 HOOK2 GUCY1B1 FAR1 TMEM106B PON3 DNAJC18 PSMA3 GMFB NEU3 ARFGEF3 BAG4 ACP6 SLC39A10 VPS37A TCEA1 PPP6C MBD3 CAMK2D CD200 PREPL NF1 MRNIP NECAB1 GLO1 HIVEP3 PLEKHM2 C19orf25 GCLC GK AKNA NIPSNAP2 ABTB2 WNK2 BCKDHB CTIF SLC25A46 BRSK1 SGIP1 KCNIP2 EEF1D CADM2 TRIM33 PTER NAP1L5 PHOSPHO1 HMGB1 PSMD10 ACTR2 EPS15 PCMT1 PXMP4 NAP1L3 ATL1 CALM2 PLCXD1 FRMPD3 RGS17 GCSH CAMSAP3 ABI2 PITPNM1 CTDSPL2 CHGA SARAF STX12 DGKZ GTPBP4 FGFRL1 C11orf58 UFL1 GPM6B JMJD7-PLA2G4B PIWIL2 PITPNM2 MAP2K3 DLGAP3 NRAS KSR2 TNFRSF25 DPH6 CHD5 ANKRD13B ITGA9 FZD3 RAB9B ZGLP1 ARV1 WDR4 GATAD2A KCNH3 KLHL42 PPP6R1 ANKRD50 LZTS3 FAM3C EIF4A2 DOK3 KCNC3 TRIO PGAP6 ORAI2 PRKD2 RAB5A RET RAB21 PLA2G12A PCNP RO60 IFT140 MFSD8 ETFDH CAMLG HIGD1A LLPH TSEN15 TFDP2 NF2 MRTFA NPRL3 RAB24 MTMR9 COQ10B SEMA3D UNC119 TOX ANKRD13D NRG2 PSD DIMT1 EEIG2 SCRT2 RFX3 ZNF287 SGTB TRUB1 TTLL12 CABP1 NFKBID ZFTRAF1 PARD6A DAB2IP GASK1B ST6GAL2 HOOK3 AIFM3 UCHL5 USF2 ISG20 DNAJB7 PPWD1 PSG1 BRSK2 TRIM25 CHIC1 KCNN1 GNB3 ODAD3 EEPD1 PRKCI UEVLD DPY19L3 RTN2 YWHAZ CHRD CSNK2A1 LMBRD1 GSTCD MTCL1 FEM1B PRNP TMEM167B CDK16 ASF1A CAMK4 SGPP1 KDM4B ASPH TRPM2 NOP2 RAPGEF1 GIT1 CCDC50 ABCD3 TNK2 DAZAP2 GTF2A1 XIAP SNX10 ENTREP3 AQP4 TMEM209 WDR81 TMEM33 DNAJB9 C5orf15 KCNAB3 HIPK4 BRMS1L RXRA JPH3 KDM6B PIEZO1 IGHMBP2 ARMC10 GRK2 YY2 VAPA MGAT5B ACSL4 KMT2D SCN4B STAM OXCT1 SEL1L CCNC CUL5 HIKESHI IMPDH1 MAPK8IP2 PDZD4 TNIP1 STK11IP SETD1A CNTN1 GPALPP1 CTU2 XPO4 KCNK12 NEURL4 KATNAL1 FAM199X BEX4 TMEM150C SSBP4 ARID3B TMEM229B XKR8 FAM227B DOK7 EDEM3 UBE2E1 ASPSCR1 ABHD17A ZRANB2 TNRC18 NFIC LRRC40 KIAA1586 KCNA1 BZW1 TADA1 ZDHHC21 PCED1A VPS29 SYN3 TYK2 RGS7 LPCAT4 SSH1 MRFAP1 SYT1 FOXJ3 SIRT6 DNAH11 TTC13 SEC62 API5 HNRNPD SNPH ATOH8 ITFG1 SEC63 OLA1 PRDX3 CD38 IRS1 COPS8 WBP2NL TNFRSF10B LETM1 RXYLT1 AVL9 RCHY1 RAB14 SSR3 DGKG GTF2IRD1 TM6SF1 CRYZL1 RNF170 FAM78B TSLIG3B SSR1 VEZT PABIR2 ABCC10 ACSL3 CMAS DLD HNF1A NECAB3 PLXNB2 PPFIA4 SRP9 CPT1B H2BC4 C18orf32 LRRC4B REXO1 ZC3H7B ARHGEF17 JAZF1 CCDC136 CEBPZOS SLC4A11 VPS4B DPP8 SLC25A36 ZNF768 TMED7 MIGA1 ADAMTS13 SUB1 TAOK1 RLIM PSMB2 FAM162A ZSWIM6 GDAP1 TMED2 SIPA1L3 RAC1 CPLX1 XK SS18 CLCN3 RAP2A PDXK FTO OAT ADGRB1 SHANK3 BEX2 PTGR1 UCHL3 GAK KRAS SNAPC4 ACADSB TMEM168 AHCYL1 TOMM70 DNAJB14 ITM2B ACP1 DNAJB11 ACOX1 OSBPL8 KLHL17 MTMR6 KATNBL1 CFAP418 MOB4 NXT2 IL33 ADORA2A NPAS1 COX18 DORIP1 SLC66A1 CAMK1D RIDA VBP1 TMEM123 PCNT LAMA5 POLR3F HS1BP3 XRCC5 ASH2L MTUS2 ADCY5 RABGEF1 HADHB VAMP7 SLC49A4 PLXNA2 SLC45A4 ELL CSNK1G2 MAST4 SYT11 SSBP2 FAM221A MAP3K10 GBGT1 RNF141 SLC75A1 SNCA MMGT1 MEF2C NALF2 PASK ACAN NAE1 GNA12 ETNK1 HS6ST1 HOMER3 SLC39A9 VCPIP1 MED7 TRAF3 PFN2 CNTNAP2 EPB41L1 COLGALT1 CAMK2B TAF1C TCF3 BPNT2 GNPDA2 KCNC1 EPN1 RCN2 CARMIL2 PANX2 SCRIB TLCD3B HSD17B12 MINDY4 ACAP3 CYP7B1 RAP2C NAPB NADK2 GSKIP GALNS NCS1 ATP8B2 RADX ARHGAP39 AZIN1 CPLX2 PRKAR1A RWDD3 LMBRD2 RBM11 ZMIZ2 TBL1XR1 MAT2B FBXO44 ZBTB6 GRIP2 CSDC2 SRRT PSMA1 ODF2

Column: 41467_2019_10101_MOESM5_ESM.csv--SYMBOL
Caption: (as determined by cell-type deconvolution; q < 0.05, robust linear regression model; Supplementary Data **3**)  Supplementary Data 3
Genes (1018): PPARD RABL3 OCIAD1 SBK1 MINDY4 SSBP4 ACTL10 ABRAXAS2 MYEF2 HSPA13 FTO MTMR7 LLPH LMBRD1 GNPDA2 MTX3 TOP3B BEX4 JPH3 REEP2 CDK16 NIPSNAP2 SACK1D RABGEF1 CISD1 KIAA0825 SMPD4 DAZAP2 TMEM106B FAM227B NUBPL CNTN1 RCN2 GGA2 SSR1 LYPLAL1 CAPZA1 SGK3 EDNRB CCDC136 ELMOD2 PPP6R1 ODF2 NPIPB4 TM6SF1 SNX10 SNCA SERINC1 PITHD1 PASK CPSF1 GRK2 PPFIA4 TMEM150C PPCS GPALPP1 RPRD1A MTERF1 FMNL1 CDC27 AK7 CNNM1 FBXW5 DNAH11 CUL5 FAR1 LIN7C SLC26A6 LRRC40 NDFIP2 DCTN4 FKTN TRUB1 MOB4 WASL DGKG SCRG1 TMEM117 G3BP2 RASGRP2 MEF2C MT-CYB C19orf25 RGS17 NPRL3 ZFYVE28 CPT1B ALDH1A1 DBNDD1 AGFG2 RABL6 EIF3M GLUD1 WBP2NL UFL1 PXMP4 PAFAH1B1 UBE2D1 DPH6 STMN1 FBXO41 TFDP2 GNG7 TSNAX PHOSPHO1 RNF146 TBCD YY2 CIT PPP6R2 RABGAP1L DAB2IP ADGRL1 CAMK2D OSBPL8 FAM199X C6orf120 FSD1L CHMP2B AIG1 GFOD1 KCNAB3 NAP1L3 ZNF572 SPIRE2 GOLT1B SLC38A10 PJVK RTN1 ZC2HC1A SSBP2 RAB40C FHOD3 GMFB HS1BP3 TRERF1 ARFGEF3 CARMIL2 INTS11 TRIO ANKRD50 CD38 ACTR2 MBLAC2 HIRA SRSF12 ACSL3 TMEM209 BPNT2 MTPN VEZT KCNIP2 RNPEPL1 KDM4B DYNC2LI1 GRIN1 DORIP1 ZBTB16 SUB1 B4GALNT4 EEF1D PLA2G12A ASB8 TRMT10C RCHY1 TOMM70 WDR4 PCMT1 CCDC88C PTPRZ1 DHX34 NAE1 RAPGEF1 TRIM33 SCN1B FOXJ3 DLD SIPA1L3 KCNS1 CHRD ARV1 HIGD1A ZBED8L TCF3 HSDL2 LEPROT ADAMTS2 VBP1 POLR1F AP3S1 PSD SPTBN4 GTF2A1 DPP8 MAD2L1 HOMER3 LYRM7 TBL1XR1 CPLX1 RTEL1 WDR36 DCAF16 NFKBID CASKIN1 MICAL3 SLC39A9 STAM PON3 SMTN ARHGAP39 NXT2 DNAJC10 ACAN GSKIP FGFRL1 RAB12 PEX5 PSMB2 WDFY1 SETD1A RTN4RL1 TOMM20 GCSH CRHR2 CRYZL1 NCS1 CROCC ARMC9 STX7 PRRT3 PDZD4 ASH2L NRG2 SCRIB RAB9B ARL6IP1 CIBAR1 ABI2 C5orf22 SLC45A4 ZNF385A AHCYL1 ENOPH1 BCKDHB USF2 ADCY5 MAMDC4 RIOX2 ARHGAP9 FBXO31 LAMA5 ASF1A NDFIP1 CNBP TMEM168 GCA INTS2 ARPP19 ZBED1 ACTN1 ABCD3 RAB26 HADHB XIAP TXLNA WDR97 TANC2 PPP1R12C C5orf34 ABHD17A ULK1 DAPK3 ABCE1 UBE2A EMC7 TNRC18 EMC2 AKNA PIK3R2 SHANK3 ZNF254 MAPKBP1 TCOF1 ATOH8 KMT2D PSMC6 KCNC1 GNB3 SPEG CXADR DCUN1D4 NALF2 PSG1 NUDT21 SIRT6 OTUD3 NUCKS1 ACSL4 NHLRC3 RBFOX3 UBE2N ST3GAL2 PLEKHG5 FIZ1 CABP1 PFN2 CEP250 OLFM3 CUL4B ACAP2 PDXK GNA12 LNPK AK3 ARID3B C2orf69 GALC ARHGEF10L PPP1R16B NEURL4 TRIM25 SARAF RAB11A SPHK2 API5 CLEC16A VAMP7 SRRT RRN3 ZNF316 AGFG1 RECQL4 XRCC5 INTS1 VAV3 KLHL9 FARSB LSM5 STK11IP TAF9B SLC25A46 ZNF529 IFT140 RAB11FIP3 TTC39A EPB41L1 WNK2 FSD1 NPHP4 PANX2 PLXNA2 KCNH3 TRAPPC6B VPS37A YWHAZ SYT3 PLEKHM1 PARD6A PJA2 CD47 MFSD8 RGS6 TMED7 ALDH6A1 CIZ1 RAB27B SS18 SNPH NEU3 HNF1A NOP2 SELENOT MRPS18C UNC119 CEP20 RAP2C PIEZO1 TMEM167A VAPA AQP4 FRS2 DAGLA BTF3L4 TTLL12 PCCB TRPC1 CDC42SE2 CCDC78 C18orf32 ECSIT CNTNAP2 COX18 ITGA9 U2AF2 ZSWIM8 PON2 NCK2 MAPK8IP2 TNFRSF25 MLLT11 ABCC1 PGRMC2 IRS1 CXXC1 FBXL6 ZNF441 TSLIG2 CYRIA FBXO2 PLCXD1 CARMIL3 GCLC MAP2K3 CIC PRTFDC1 DPP9 AZIN1 RXYLT1 GBGT1 PSMA1 FZD3 PREPL MRPL42 RBBP4 NPIPA1 DNAJC6 DLGAP3 AIFM3 SCN4B CLCN3 MGAT4C MLLT1 RFK BRMS1L ZNF506 PANK3 ORAI2 FASTK KCNJ4 BRSK2 CEL ODAD3 PURG CAMK1D CNTNAP1 ZNF626 SNRPD1 SRI ACAP3 KLHL42 ARC GRIP2 RADX ZSWIM6 MAN1C1 TTPA FAM204A PLCG1 TSNARE1 IER3IP1 RGS7 GIT1 CABIN1 ETNK1 TMEM250 ADAMTS13 CMAS SLCO4A1 BEX2 TRAF3 SGTB RIMOC1 TMEM120B KATNAL1 SHROOM2 TMEM68 SEL1L TMEM41B RAB24 TDP1 ATP8B2 ATG4B KATNBL1 PGAP6 GABRG1 SCRN3 BAIAP2 PGM2L1 ELOVL5 GASK1B RAB5A SUMO2 COQ10B MPRIP TM2D3 VCPIP1 SPCS3 CDC50A TOP2B TMEM128 MAPK8 PLPP7 TSLIG3B KIF5A TNIP1 SNAPC4 TFCP2 CAMSAP3 TIA1 DISP3 MCCC2 SNX33 PRKD2 ADCY1 ADORA2A RFX3 TADA1 GALNS C5orf15 ITFG1 NF2 POU6F1 KCNA1 RAB14 SALL2 CELSR3 OXCT1 TSNAXIP1 GGH FSIP2 ACOX1 ZDHHC17 TMEM33 CLIP4 KIAA0319 KCNK12 SLC25A40 NEURL1 ZNF449 RBM11 IMPDH1 PACS2 WSCD2 PGAP1 KIFC2 SPCS2 MATK XK ZNF142 MTCL1 SLC36A4 PA2G4 FAM3C SLC66A1 LRRC4B SCOC UCHL3 DUSP8 NCOR2 BZW1 MBOAT2 DNM3 EIF2S1 CPLX2 MIGA1 TMEM127 CCDC127 VAMP4 HSBP1 KSR2 ANKRD13D DENND4B NADK2 FMR1 RNF170 EEIG2 RBM38 MTF2 SLC35D1 WDR81 ASPH KIAA1586 TMEM192 MAST4 RTN2 CAMK2B TTC9B STK40 DR1 NLN PPP2CA IQSEC1 ACADSB SYT1 ULK3 NFIC TPD52 SPECC1 NECAB3 PLEKHM2 GFPT1 DPY19L3 MED14 MRNIP FBXO10 PDE1A LETM1 DPY19L4 CTIF HSD11B2 KIAA1143 STK36 ZYX TMEM248 CACNA1C SEH1L TYK2 ARMC8 OGFRL1 ABTB2 HSD17B12 SNRPF ZNF219 PSG4 ASPSCR1 CHGA EPN1 MAP3K10 KDM6B SRCAP ADGRB1 TOX ITM2B SLC29A2 RIDA CYP7B1 LRRC56 SMIM14 SYT2 SF3B6 MEAF6 RPTOR SCAMP1 MAT2B SNX21 PSMA3 RRP12 ZNF223 PCED1A IKBKB TMEM229B CCDC50 SMIM15 ALDH7A1 QRICH2 PIWIL2 TAOK1 MRPL50 AVL9 TMEM123 DNAJB7 IGHMBP2 ZNG1E RUFY3 E2F4 WDR48 ZFTRAF1 ABCC10 IMPACT TNK2 DNAJB9 WDR17 ADCY9 GATAD2A CFAP418 COPS8 SEC62 VPS4B SLC39A10 SGPP1 CELSR2 FBXO44 ZBTB7A PRKAR1A FURIN GPM6B HCN2 ING5 NPAS1 UEVLD MIB2 NRCAM RO60 EPN3 FLCN ACTR10 RLIM MTMR6 HSPB2 DNAJB14 GATD1 SPECC1L SNRPE SERTM1 ACTR3 HPRT1 SELENOF EIF4A2 ORC6 AMN1 IFT25 HIPK4 ARMC10 KLHL17 NDUFA5 APH1B RET PCNP VPS9D1 PLXNA4 OAT GSTA4 PTER ESRRA GTPBP4 ZDHHC21 C3orf38 CANX ETFRF1 EDEM3 PPT1 FAM162A ST6GAL2 TMEM14B TCEA1 TTC13 BTBD2 RXRA FEM1B HOOK2 SEC63 PIK3R1 LGALSL ERH ANP32E PSIP1 RAB21 XPO4 SYT11 CCNC FAM8A1 MRFAP1 TSPAN3 PABIR2 HS6ST1 MTCH2 ISG20 ANAPC13 ACP1 MTMR9 GUCY1B1 SPAG5 ELL LUZP1 RAB18 TMED2 SSH1 VPS29 SSR3 STK11 CDC25B GAK ZMYND12 MBD3 HIVEP3 TLCD3B SLC4A11 DGKZ SCRT2 PPP6C PCNT CDK11A ENTREP3 CYP2J2 GPM6A CACTIN GK DNAJC18 PPM1L SIRT3 XKR8 AASS DOK7 DTX3 ZMIZ2 SOHLH1 UCHL5 ZNF775 CD164 MAST1 MMGT1 TRIQK ATL1 ZNF287 STX12 DNAJC19 NKIRAS1 KCNN1 CRACDL FRMPD3 CAPN15 PIP5K1C GTF2IRD1 OSBP KCNT1 ANKRD46 HNRNPD ARHGAP45 ALDH5A1 PRKCI TSN RAC1 SLC30A9 C11orf58 JDP2 BRSK1 MGAT5B CD200 NECAB1 SRRM3 SYN3 JMJD7-PLA2G4B SEMA3D CSDC2 ECHDC1 LPCAT4 PRKN NAPB KAT7 ZNF768 EIF1AX RSL24D1 SAR1B PRDX3 PSMD10 GET1 GDAP1 KBTBD6 UBE2E1 IQSEC3 FBXO30 DVL1 EEPD1 TRPM2 TAF1C PPWD1 NHSL3 GABRA2 P2RY12 ANKS1A MAGT1 PLAA TCEAL8 VWA5B2 BAG4 FGF7 AMPD2 RAB2A HOOK3 NF1 KLHL29 ZNF358 IQCE ANKRD13B JAZF1 CTU2 SYT4 RNF166 ANKRD11 JUND TMEM167B LMBRD2 PITPNM1 FAM78B ADARB1 TMA16 TM2D1 FAM221A UBA3 ITGAV ANK1 COL27A1 CPT1C ATP2C1 ATAD1 CAMLG PGRMC1 ZGLP1 CADM2 ZMYND8 ZBTB6 REPIN1 KCNC3 MRTFA RRM2B UBE2V2 SGIP1 IRAK1 HIKESHI GAL3ST3 MCF2L TMEM268 RWDD3 CACNA2D1 ZC3H7B DOK3 SLC49A4 CAMK4 EID1 ARHGAP27 ANKRD33B ARHGEF17 GIGYF1 CEBPZOS LRP3 RAB6A NRAS SRP9 REXO1 TM9SF3 ETFDH LZTS3 DYNLT3 PLXNB2 IGF1R MED7 DNAJB11 SCD5 MAP4K2 EIF4E OLA1 NAP1L5 CTSO CTDSPL2 MXD4 SLC25A36 GFOD2 ACSF3 RPUSD1 MTUS2 TSEN15 TMEM9B ACD RNF141 CHD5 GHITM RAP2A USP14 PRKAA2 CDC42 DCUN1D1 FRY SYT9 CALM2 PKIA CHIC1 PPP1R2 GSE1 ZRANB3 UBE2K PPP3CB ABCA7 CSNK2A1 TNFRSF10B TCEAL7 ATP2B2 CRB1 WDR26 COLGALT1 POLR3F SLC75A1 LAMTOR3 DLAT KIFC3 ZRANB2 EPS15 HMGB1 PRNP RUBCN ASAH1 GSTCD TATDN2 ACP6 FAM50A PTGR1 CSNK1G2 PTPRU CMTM3 NKAIN2 ATP6AP2 PWP1 TRIM23 PKD1 OTUD6B FAM78A CCDC154 CARD9 GLO1 RAB3B VMA21 UNC5A KRAS HDAC9 DIMT1 TMX3 PLEC IL33 PITPNM2

Column: 41467_2019_10101_MOESM4_ESM.xlsx-Sheet1-5S_rRNA
Caption: configuration of the chromatin must bring enhancers in close proximity to their target gene promoters**2**  Supplementary Data 2
Genes (893): DOLPP1 FAM53B DNAJC25 CIMIP2B RAB4A OPTC IFNAR1 ZNF608 RNF220 PRRC2B IFIT1 PSTK IL40 RAC3 OLIG2 WWP2 PKD2L1 VGLL4 GSDMD RPS15 LIMCH1 PHACTR3 TBL1XR1 RALGPS1 CARMIL3 PSMG2 SWSAP1 DIRAS1 SND1 MTNAP1 SYNE3 ZNF524 SEMA4A LDLRAD4 RNF6 GNG7 VIPR1 NR1H3 PAIP2 FOXO1 SLC39A1 KCNK18 DYNC2I2 ALYREF EFHD1 MBNL2 ZDHHC12 COMP TNFRSF10B CLHC1 KCNJ13 YARS1 RPS27A TMTC1 TRIL NAA20 DALRD3 MOBP BYSL DDX17 CIPC POC1A KCTD2 SIL1 TMEM218 ACTA2 TNFAIP8L2-SCNM1 SEPTIN9 COMMD3-BMI1 MTURN CHAF1B PFDN5 TMEM81 LATS1 STAU1 MXRA7 TMCC2 EIF1B GNAO1 WHRN SYNJ2 SYCE3 BPIFA1 HMOX1 RETREG1 CBR1 CTNNA1 TBXT CRAT CAD ABL1 MIIP IFFO1 NRXN3 OAZ2 ZHX3 TEDC2 HCAR3 KLHDC8A PIGN IMPDH2 JPT1 NUCKS1 EIF2B1 SEMA3B PIP4K2A KMT5C DDX27 ANAPC11 GALC SPG21 MTFR1L NKX6-2 NECTIN1 SEC14L5 RAPGEF3 BST1 TIAM1 GALNT18 TXNDC2 MAML3 ZBTB21 GAS7 FPGS EPCIP PNOC CRYL1 NNMT TMEM183A FADS6 CHIT1 MYC LMF1 TLE5 NOP2 BPIFA3 BNIP3 IL10RB ZER1 OVCH1 MBP SLC48A1 SLC2A8 TAF11 BHLHE40 SRSF1 SPOUT1 BMI1 H3-3B ALOX15 LRRC8A PTPA FMNL2 SEZ6L PEAK3 SPIRE1 HID1 MDGA1 SMAD7 PTPRE APBB1 KALRN MAFG XPNPEP3 ADIPOR2 GABPB1 MON1B PPP2R2A TMEM184B PFKL CHN2 RPS6KA2 PRUNE2 LSMEM2 PIGO PWP2 MED20 NMRAL1 NEK4 NFRKB FABP12 TMC6 GRIN2C C19orf25 NTMT1 RAD52 TOB2 OTOP2 RNF144A TMEM235 SASH1 TAF4 PPFIBP2 CRYGN PICK1 HPX ROPN1L RPL21 ZCCHC2 SMG5 SUPT16H ELMO1 TCF4 PDSS2 PLEKHH1 GARNL3 PTPRK SPTB MSRB2 SLC35B2 USP16 MORC2 BAIAP2L2 SLC39A3 GLDN STOX2 SCIN RXFP4 TUG1 TEPSIN HYAL1 HERPUD1 ATOSB PHLPP1 UBE2G2 STAM2 DYM MATR3 ZMYM1 VTI1B RPTOR HDLBP EPHA3 MYH1 KHDC4 FOXB2 METAP1 ANLN MIS18A DIP2A SPIDR SSBP3 ZNF790 LRRC8D APP ARHGEF7 DENR TMEM151B DCXR POLR1A WNK1 RWDD2B YWHAH RELCH ATP1A1 SRRM4 EIF5 TK1 LMNA C18orf32 MYG1 SERP2 NT5DC1 ENDOU WDR6 IFIT2 TCP11 ZNF444 MYO10 MVB12B RUSC1 CHSY1 SETD4 GIGYF2 HSP90AB1 ZFAND3 SUMO2 IFIT5 NAV1 NUP43 KLF7 PMF1-BGLAP LRRC49 PRMT2 CBLB RPRD1B RAPGEF1 APBB2 MED27 FOXJ1 L3MBTL1 IFRD2 OSTF1 TMEM26 SEC16A LIMA1 CERS5 FIG4 CRYBA4 PEBP1 ZBED11 SLC7A7 CSPG5 NFIX ASS1 SOAT2 MRPS18A SOX8 RAPGEF5 TSPAN11 THAP4 ZNF345 PLA2G6 UBE2S UBXN4 JAM3 TNFRSF10C CAMTA1 TPK1 VPS8 ENDOG TTYH2 EPHB2 WDR7 CYTH1 OST4 SBNO1 MAP4 THOP1 ST3GAL2 MFN2 GPR142 ACOX2 POMT1 CLEC2L ST3GAL5 GATD3 SAFB2 DENND6B SLC2A10 CDK18 CABCOCO1 ATOH7 CBS GLMP SAFB TFDP1 GALK1 POLG MLLT3 TMPRSS5 ZNF555 FAM222A SCHIP1 AMH TMF1 MMP14 SLC4A8 CEP164 DNER TLE2 TBC1D16 FNBP1 CUL9 NAXD SORL1 AKAP1 ZNRF1 EXTL1 ATG16L1 HIF1AN KAZN ATP5PD EMILIN1 GTF2H3 STPG4 C19orf12 ACO2 HIPK2 SLC38A10 PPP2R5C GPR84 OR13J1 AKAP11 PLEK2 TMTC4 ANGPTL2 TMEM212 JSRP1 ZC3H3 UBIAD1 NAGPA PTGR1 AAAS GARIN5B UNC5C GAB1 VPS4B PRSS48 ATXN1 ZNF326 RXYLT1 ZNF536 CRTC2 MCM5 RPL17-C18orf32 TRIM2 UNK FBXO2 DUSP16 DSTYK MTRR TOLLIP SEMA4D MOK DNPH1 RAB13 NUP214 TBC1D1 DYNLL2 VAV2 MAPKAP1 LRIG1 CCDC62 PKN3 HMOX2 UQCC1 IQCJ-SCHIP1 SYNGR1 SOX10 PTEN DRC5 ZYG11A NTN3 EPHB3 DOCK5 LIPA ARHGAP29 RHEX EFCAB6 TAOK3 CIAO2A RPL38 UBN1 TRAK1 RNF8 FDXR HCAR1 ATP5MC2 LRRTM2 NT5C SLC16A8 S100PBP KIF5C DNAJC5G HSD11B1 PEX5L FANCG FXYD5 ZNF839 DNAJB7 SEMA6A MTOR TMPRSS4 FASTKD3 BIRC5 COX7C SGK2 P4HTM FRMD4B NDUFB8 LRATD2 BMP7 ST13 MRPL58 PGS1 COMMD3 ERI3 SUN2 SMARCD1 CLMN KRTDAP MRPL52 PRDM12 IFT88 NDUFAF3 SLC24A2 SELENON SGTA TXNL4B MTCL3 TREH EIF4E HES1 KLHDC7B NFATC3 PPL ANKS1A CCT3 USP36 SMIM35 TMEM79 DIP2B ALG1 SCUBE3 PDIK1L DSCAML1 JOSD1 EGLN3 DEPTOR CIMIP6 PPFIA4 L3MBTL2 SPO11 STIM1 FBXO44 APCDD1 ARHGEF2 SALL1 RPAP3 ZBTB34 NTM TTC4 GAPDH IL11 RBMS2 DHX38 POU5F1B OTUD7B SIK1 CCND3 SMG8 COL23A1 NFASC ACYP2 MATCAP2 TMC8 PTPRJ SYCE1L GNAI2 RACGAP1 ITIH3 C1orf94 KIDINS220 RBBP5 PLD1 RDH12 ELAPOR1 RHBG TIPE2 ITIH1 HDAC4 CEP290 SLC25A44 PDCD6IP KIF6 TPPP3 PAFAH2 SYPL2 MYRIP CLDN14 HIVEP1 AACS DENND4B PHB2 FXYD2 SC5D CCNY THAP10 JTB BPI TMEM253 STOML2 COL6A1 UPF1 KYAT3 ARIH2 NXNL2 EIPR1 TMCC3 NRL TNRC6C LAMC3 SCOC RBMXL1 MYLK4 CDH4 CIMAP1B PPP6C TAB1 CHD8 DONSON GLS2 LHPP SPOCK1 SH3D19 FDPS USH1G COX6B2 MITF RHOG PHLDB1 DST RIT1 SSR2 IGFBP6 DUOX1 QKI COG2 HYAL3 ALDH1A1 C16orf89 ATP6V1G1 KHK GGACT SPTAN1 GPR160 EXOSC2 NUP85 MPZL3 KCNAB2 GLYR1 TMEM190 ZNF385A SYNJ1 ARTN SRGAP1 SLC45A3 WBP1L TBC1D13 RPP14 CH25H FAM174B LLGL2 MYOM2 GDPD1 PRDM10 VAC14 TMOD4 IL1B RDH11 C1S ARMC3 ITGB4 CFAP90 SLC37A1 KIAA0319L FGFR2 TULP4 SOX2 ASIC1 SPATS1 LRRC45 AMER2 IFNAR2 ZNF219 DPYSL5 CDR2L DNAJC25-GNG10 RCAN3 FAS DMKN TTPA XPO5 HS3ST5 WDR59 SCO2 SPPL2B APC2 EPB41L1 SEMA3F MTMR6 GRB2 AMY2B SLC30A3 SORT1 CAAP1 LYSMD1 SCNM1 RNPC3 AFMID TERF2 ODF2 HIP1R MOB3B FAAP100 MPZL2 CDC42 PCYT2 ADGRV1 HEMK2 NPB SLC9A8 SLIT2 RPL3 TTC14 SPTBN1 RPS6KA5 CAMK1G CACNA1C ZNF556 ARID5B AARS2 MAN2A1 COL4A3 PPP6R2 SLC25A19 TTI1 MYBPHL CACNA2D4 TMEM150B CNTN2 RFLNA SFXN2 TSC22D1 NFKBIE CHST3 SIRT7 PRELP CPEB2 ABCB9 YPEL2 C1orf216 CCNF PTPRG BACE1 MACROD2 PBX3 PIGH KMT2A IFNK ASTN2 SEC31B RPL17 NUP58 SON WDR25 CPNE6 ZNF579 AK9 GLE1 TMPRSS13 SPAG6 ARCN1 CALM1 NPHP3 IFIT1B DICER1 BOD1 POLH MUC13 WARS1 PCMT1 NCAM1 TAF5L WNT5B ATXN7L2 CREB3L4 ANKRD9 MLLT1 SLC16A12 TP53RK RPL28 SYNGR2 SLC25A20 SCD MYO15B EPHX1 USP12 SET MTFMT CEP112 PHF5A BIN2 TAPT1 ARL3 SNX1 SUMO3 PPA1 MRAP AFG2B ENAH SEMA6C TTC3 VEZF1 AMIGO1 EP300 NDUFAF8 FIZ1 C9orf50 KYAT1 ELK4 ZC3H7B RGS9 ICOSLG TSACC TRAPPC10 CUEDC1 TXNL1 CFAP410 CDS2 GPR65 CYB561D1 NPTX1 VAPA MFF EMG1 TRIM54 HYAL2 TMEM238 DEPDC5 IFIT3 CHD6 GTPBP1 TYMP PMF1 RFXAP TEF DAB2IP TSLIG3A TBXAS1 NPLOC4 CALB2 SMARCC1 AGPAT3 SGK1 OAZ1 MEX3A RILPL2 ALCAM JMJD1C TMEM8B BCL2 KIRREL3 ZMYND8 MARK3 CADM1 NPHP4 ATP11A DMAP1 DOCK9 URB2 CRYBB1 TCTN2 MEF2D CCSAP NMRK1 SH3BP5 CALM2 GALNT6 ACP2 AP3B1 CTSE ANKS1B RUSC2 USP38 PDHB PXK PREX1 LTN1 HDAC7 ENG VCF1 SHF DOT1L OTOP3 NCOR2 RSBN1 ARHGAP21 CAT TMEM185A IFRD1 CETP CNTNAP4 ZNF148 VHLL MYO18B SULT4A1 ERC1 LINGO3 COPZ1 RANGAP1 TRA EPOR BHLHE41 HEG1 SERTAD2 DGKG CLDN11 DPY19L3 KLLN TMTC3 ACBD6

Column: 41467_2019_10101_MOESM7_ESM.xlsx-qPCR_primers-Primer_sequences_for_qPCR_quality_analysis_of_NeuN_and_NeuN-_isolations
Caption: were generated to target the unique (non-repetitive) genome following bisulfite conversion using the ppDesigner software**5**  Supplementary Data 5
Genes (5): MAP2 OLIG2 GFAP SYT1 RPL37A
